Paper: PMC10070947
Source: Rummagene, which extracts columns of genes from supplementary tables. Genes are given as human symbols even where the study used another organism, and not in the table's order.

Column: DataSheet_1.xlsx-Boolean_Scores-Unnamed_2
Caption: phenotypes based on the gene expression pattern they presented ( Figure 2 ) ( **Supplementary Information**)  Click here for additional data file
Genes (11): IL13, TGFB1, IL21, IL4, RORC, IL10, TBX21, IL17A, FOXP3, GATA3, IFNG
